Paper: PMC5958731
Gene lists read by software from the paper's tables and supplementary files (Rummagene). Names were converted to human gene symbols, whatever the organism studied; row order is not kept.

Column: ol-15-06-8965.nxml--Unnamed_0
Caption: 1 (GREB1), inhibitor of DNA binding 4 (ID4) and Spondin 1 (SPON1), respectively (P<0.01; **Table IV**)  The significant gene co-expression pairs among the differentially expressed genesPEG3GREB1ID4SPON1OIP5CCNE2APOBEC3BPRC1
Genes (20): APOBEC3B, ASPM, ATAD2, AURKA, BIRC5, BUB1B, C1orf116, CA9, CCNB1, CCNE2, CDC7, CDK1, CDKN2A, CDKN3, CEACAM6, CENPE, CENPF, CENPN, CEP55, CHEK1

Column: ol-15-06-8965.nxml--Gene_A
Genes (7): CCNE2, CDKN2A, CHEK1, GREB1, KIF2C, PEG3, SOX17

Column: ol-15-06-8965.nxml--Gene_B
Genes (8): APOBEC3B, CCNE2, GREB1, ID4, OIP5, PEG3, PRC1, SPON1
